Paper: PMC2757127
Source: Rummagene, which extracts columns of genes from supplementary tables. Genes are given as human symbols even where the study used another organism, and not in the table's order.

Column: v1.xml-Table_I-PLATELETS
Genes (5): LPAR1, LPAR2, LPAR3, LPAR4, LPAR5
